Gene lists read by software from the paper's tables and supplementary files (Rummagene). Names were converted to human gene symbols, whatever the organism studied; row order is not kept.

Genes (78): ABCC2, AGER, AGR3, AKR1B10, AKR1C2, ALOX15B, ALPL, ANLN, APOD, AQP1, AQP3, C16orf89, C1orf116, CCNA2, CD1A, CD207, CD74, CENPF, CLIC6, CPS1, CTSE, CTSH, CXCL14, CXCL17, CYP2B6, CYP4B1, DMBT1, DSP, ELN, FCER1A, FCGBP, FGB, FOLR1, FOXM1, GGTLC1, GPX2, HLA-DPB1, HLA-DQB2, HLA-DRB1, HOPX, IL37, MFAP4, MKI67, MYBL2, NAPSA, NPC2, NRGN, PCP4L1, PEBP4, PIGR, PPP1R1B, RNASE1, RRAD, S100B, SCGB1A1, SCGB3A1, SCGB3A2, SCNN1B, SCTR, SERPINA1, SFTA2, SFTPA1, SFTPA2, SFTPB, SFTPC, SFTPD, SLC22A31, SLC34A2, SLC7A1, SUSD2, TOP2A, TPSAB1, TPSB2, TPX2, TXNRD1, UCHL1, VSIG2, WFDC2
Column: mmc1.csv--Unnamed_0; mmc2.csv--id

Genes (5): ALPL, ANLN, CPS1, HLA-DPB1, SFTPB
Column: mmc3.csv--id

Paper: PMC11267016
